Source: Rummagene, which extracts columns of genes from supplementary tables. Genes are given as human symbols even where the study used another organism, and not in the table's order.

Genes (10): F11, F5, F12, F10, F8, ATP5PF, F2, F3, F9, F7
Column: ao2c06359.nxml--Unnamed_0
Caption: variables (Table 1). The matrix of 15 experimental formulations was constructed as represented in **Table 3**  Experimental Arrangement and ResultsaformulaF1F2F3F4F5F6F7F8F9F10F11F12F13F14F15

Paper: PMC9835547
